Source: Rummagene, which extracts columns of genes from supplementary tables. Genes are given as human symbols even where the study used another organism, and not in the table's order.

Genes (62): ADAM12, ADRA1A, ARHGDIB, ATP6V1C2, BRD3, C1orf21, CACNA1C, CARMIL1, CCDC85A, CNTN5, COL7A1, CPM, CRIM1, CSMD1, DGKH, DNAJA1, ESYT2, GALNT14, GPR179, HPSE2, IGF1R, INPP4B, INPP5J, IP6K2, IPCEF1, IQGAP1, KALRN, LAMA1, LSAMP, NCAPG2, NLRP2, NOL10, NPC1L1, NUDCD3, OPRM1, OSBPL1A, OSMR, PI16, PLA2G3, PLSCR1, PLXDC2, PTPRN2, QTMAN, RBFOX1, RIN3, SBNO2, SEC24D, SHISA5, SIPA1L1, SLC45A2, SLC68A1, SLC6A2, SUFU, SVOP, SYNPO2, SYT17, TLN1, UNC13C, VAV2, VPS13B, ZEB2, ZNF71
Column: pone.0071958.s015.doc-0-Gene
Caption: genes (KALRN, CNTN5, INPP4B, etc.; P = ∼0.01) were shown to have functional connectivity (**Table S9**)  Genes based clustering from GRAIL. (DOC)  Click here for additional data file

Paper: PMC3742455
